Source: Rummagene, which extracts columns of genes from supplementary tables. Genes are given as human symbols even where the study used another organism, and not in the table's order.

Genes (7): PTPN11, KRAS, RAF1, SOS1, RIT1, NRAS, BRAF
Column: main.nxml--Genes
Caption: with cardiac hypertrophy. The data gathered from the 82 included studies are summarized in **Table 1**  Summary of the prevalence of Noonan syndrome-causing genes through previous studiesPTPN11SOS1RIT1RAF1KRASBRAFNRAS

Paper: PMC6372459
